Paper: PMC10911381
Source: Rummagene, which extracts columns of genes from supplementary tables. Genes are given as human symbols even where the study used another organism, and not in the table's order.

Column: aging-16-205520-s002.xlsx-Supplementary_Table_1-Supplementary_Table_1_A_list_of_cellular_senescence-related_genes
Genes (276): STK40, EWSR1, TFAP4, SGK1, AKR1B1, PIM1, CDK4, PRMT6, NUAK1, MAP3K7, ITPK1, BRAF, SFN, CDKN2A, IGFBP3, NR2E1, SUPT5H, SENP1, CPEB1, SREBF1, MAP2K6, LIMA1, MORC3, E2F1, RAD21, ASF1A, MYLK, SLC16A7, MMP9, ACLY, MAP2K1, PIK3R5, TMSB4X, HSPA5, ZMAT3, NINJ1, DHX9, MAP3K6, SNAI1, CDK6, DUSP16, XAF1, TBX2, NADK, TERT, AR, MAGEA2, WRN, EZH2, TXNIP, TXN, WNT16, SP1, IRF3, BLK, MAPKAPK5, NTN4, SRSF1, AXL, HMGB1, ING2, MYC, CDKN1A, MATK, YAP1, GKN1, POT1, PAK4, POU5F1, TRPM8, MVK, HK3, CHEK1, AURKA, ENDOG, ITSN2, FBXO31, CTNNAL1, VENTX, CDKN2B, ID4, SOD1, FOXM1, SENP2, PNPT1, CEBPB, NEK1, RPS6KA6, SIRT1, SLC13A3, MARCHF5, TNFSF13, SOX5, GATA4, CDKN2AIP, CAVIN1, FOS, RSL1D1, RUVBL2, FOXO3, AKT1, SYK, KDM5B, CENPA, CDK2AP1, MAGOH, PDIK1L, SOX2, ATF7IP, KL, PRPF19, WT1, WWP1, SOCS1, CXCL1, TERF2, RNASEL, ERRFI1, LEO1, SMARCA4, PDPK1, MAPK14, PLA2R1, SERPINE1, ETS2, MAP2K7, SIRT6, CDKN1B, SPOP, HEPACAM, WNT2, UBTD1, IRF5, AAK1, NOX4, CDKN1C, NANOG, DPY30, PSMB5, RUNX1, PROX1, IGFBP1, MAP4K1, STK32C, TP53, HDAC1, IRF7, GLB1, SELENOH, USP1, DEK, ZNF148, BCL6, CCN1, PSMD14, KSR2, VEGFA, DGCR8, SMG1, P3H1, SIN3B, PRKCH, NEK4, SMURF2, ADCK5, GRK6, PIAS4, PKM, PEX19, MAD2L1, CAV1, HIVEP1, RBP2, ABI3, GNG11, ING1, CBX8, ITPKB, TACC3, AGT, ITGB4, SRC, LATS1, NDRG1, EPHA3, HDAC4, PEBP1, PATZ1, SIX1, CIP2A, PCGF2, TNFSF15, IGFBP6, SORBS2, MCRS1, MAP2K3, BAG3, BRCA1, CXCL8, YPEL3, TFDP1, PML, DLX2, NOTCH3, CBX7, CSNK1A1, DDB2, BHLHE40, TRIM28, MXD4, DUSP3, SENP7, PBRM1, CCND1, PTTG1, NEK6, SIK1, MOB3A, TGFB1I1, BLVRA, PIK3C2A, HRAS, HJURP, PPM1D, BTG3, LGALS3, EHF, FASTK, OTX2, DHCR24, SPIN1, MDH1, ALOX15B, LIMK1, NFE2L2, MAST1, BRD7, ASPH, SMARCB1, RB1, MAGOHB, TLR3, PDCD10, G6PD, ATM, ARPC1B, PPM1B, TYK2, FXR1, ETS1, RAF1, IGFBP5, MECP2, MAP2K2, BMI1, CDK1, CSNK2A1, KCNJ12, ZFP36, PRKCD, TPR, IL1A, CKB, MCL1, HSPB2, MAPK12, PMVK, STAT5B, IFNG, CDK18, ID1, TOP1, TP63, RBX1, PDZD2, KDM4A

Column: aging-16-205520-s004.xlsx-Supplementary_Table_3-Supplementary_Table_3_76_intersecting_genes
Genes (76): PLA2R1, SORBS2, POT1, DDB2, ZNF148, SMARCA4, NINJ1, SRC, TERF2, PTTG1, GNG11, ID4, VEGFA, KL, BCL6, ID1, NFE2L2, RPS6KA6, CDKN1A, HDAC4, PCGF2, TP53, CAV1, PRKCD, SYK, SREBF1, NDRG1, NEK1, SGK1, CDK2AP1, RAD21, BHLHE40, CSNK2A1, ITGB4, IGFBP6, ITPK1, SFN, FOS, PKM, DEK, IRF5, MAP3K6, WWP1, LIMK1, IRF3, CKB, CCND1, PEBP1, TFDP1, E2F1, TMSB4X, TLR3, HSPA5, PIK3C2A, TNFSF15, ALOX15B, ASPH, PROX1, NEK4, PML, BAG3, CDKN1C, TNFSF13, LGALS3, TXNIP, NOX4, P3H1, UBTD1, ZMAT3, NOTCH3, SRSF1, DHX9, EPHA3, SPOP, SNAI1, CDKN2A
